Paper: PMC12229934
Gene lists read by software from the paper's tables and supplementary files (Rummagene). Names were converted to human gene symbols, whatever the organism studied; row order is not kept.

Column: ab-24-0809.nxml-Table_1-Gene_name1
Genes (18): EGFR, LAMA3, GAPDH, MAP3K20, FGF6, MYOD1, DUSP5, HSPA6, ITGA6, ITGA1, MYLK4, CACNG4, CERS4, KRAS, MAP3K7, COL6A5, ITGA9, AKT3

Column: ab-24-0809-Supplementary-1.pdf-0-Unnamed_0
Genes (13): KRAS, EGFR, CERS4, HSPA6, ITGA1, AKT3, MAP3K7, GAPDH, MYOD1, MAP3K20, FGF6, ITGA9, ITGA6

Column: ab-24-0809-Supplementary-1.pdf-1-Unnamed_0
Genes (5): DUSP5, CACNG4, MYLK4, LAMA3, COL6A5

Column: ab-24-0809-Supplementary-2.pdf-0-DEGs
Genes (36): TRIB1, HLA-A, ART5, SDHC, COX7C, MYBPH, PPP1R3C, SCN3B, HSPA6, ALDH5A1, COQ2, C1QC, MYH2, CCL21, CHRDL2, KY, NR1D1, ASCC1, MYH6, IFITM10, IFI6, MYOD1, IFITM1, MYL3, CYP4B1, HS3ST2, HLA-DQA2, PITX1, SLC7A8, PODXL, TNNC1, EEF1A1, SECTM1, MYLK4, GSTA1, FHL2

Column: ab-24-0809-Supplementary-2.pdf-1-ZNF750
Genes (36): CLRN2, C1QA, ABTB3, CRY2, ADGRF5, ZBTB40, ACTC1, SLC16A6, PYROXD2, FLT1, RTN4RL1, DNER, CHRND, MYOG, COL12A1, CYBA, KCNS3, CFB, THBS1, KCNJ8, LDAF1, IFITM3, SPOCK2, IFI6, ISG15, NR4A3, GALNT15, PFKFB3, HEG1, PRR32, HLA-DQA2, LDLR, MGLL, COL11A2, LAMA3, MYADM

Column: ab-24-0809-Supplementary-2.pdf-2-SHROOM4
Genes (36): VASN, KITLG, FOSB, CHRNE, LNX1, AGT, PANK1, SARDH, VNN2, KCNH2, NDUFAF8, PTPN11, PDK4, DCXR, RORC, RAPGEF2, OAS1, TACC1, CHST1, TBX3, GASK1B, MAMSTR, FLT4, ECHDC2, FKBP5, OSBP2, CACNG4, GPLD1, SULT1C4, CYYR1, RNF122, MLLT3, CASQ2, DACT2, CD248, PTPRB

Column: ab-24-0809-Supplementary-2.pdf-3-SLC66A1
Genes (38): RASGRF2, CCL19, SORBS1, ITGA9, SAA1, LYVE1, TFPI2, SPPL2A, EGFR, IQANK1, ITPR2, LBR, TMOD3, ITGA6, GOLM1, OSBPL8, ACHE, PTPRG, ZNF366, RNF213, FAIM2, APBB2, RAI14, IQGAP1, SDK2, PKP4, RAD54L, KANK4, CERS4, RGS16, CLCC1, DSP, KYAT3, MYADM, EFNB2, LOX, UQCRC2, WWTR1

Column: ab-24-0809-Supplementary-2.pdf-4-TCEANC
Genes (37): MICA, SLC22A16, ATP13A3, MYO7B, ART3, SSB, CCL24, PPP2R5E, NCR3LG1, ZNF385B, OGN, MYO6, KCNN1, SPTLC3, FOLR2, SPART, RELN, SLC25A19, TBC1D15, SECISBP2, SIM1, CD109, OXT, SIRPA, SLC6A1, PRKD1, MYOZ2, COL6A5, AKT3, KIF5B, COXFA4L2, NCOA3, NAMPT, CD68, GKAP1, TNFAIP6, LRRCC1

Column: ab-24-0809-Supplementary-2.pdf-5-MTHFSD
Genes (39): ZNF652, ARMCX3, ADGRL4, EHBP1, IL2RG, FHIP2A, ME1, CALCRL, MOSPD1, RELT, POSTN, FRYL, SIGLEC1, OPTN, LIFR, FNBP4, GGT1, HHIPL2, PRKD3, UTRN, PPP2R5A, TNMD, DDX21, MXRA5, TTN, CREG1, TPD52, ACKR2, RHOQ, TRAF1, CEP83, UBD, PPM1A, IFNLR1, SETD7, KLF9, CLIP1, ZNF106, GOLGA4

Column: ab-24-0809-Supplementary-2.pdf-6-SHE
Genes (42): ANO6, NIN, SORCS2, XIRP2, SCRN3, TTC12, HECTD1, RIF1, PLCB4, ASPN, COMP, PHACTR2, CYLD, PDS5A, PGM2, SGMS1, PPP3CA, MOB1A, RBBP6, SAMD8, UACA, SMG1, ERGIC2, FBXO30, H1-2, NEXN, SREK1, ATRN, BST2, EPS15, IPO7, SBNO1, WWC2, LYSMD2, ZNF638, L2HGDH, CACNG7, TCIM, RPAP3, GCNT1, ROCK2, OXR1

Column: ab-24-0809-Supplementary-2.pdf-7-MAP3K20
Genes (41): TOGARAM1, MOCOS, RC3H1, CEP350, PGM2L1, DEK, EFHC1, RO60, PDS5B, FILIP1, TCHP, RNF144B, CHORDC1, EDN1, CAV2, SLC25A46, MAP3K7, HCFC2, DNAJC3, PCF11, DDX46, ARHGAP29, KTN1, KMT2A, PPP2R3A, SECISBP2L, OPA1, OSBPL11, DPYD, MOCS2, COPS2, KALRN, DBT, ITGA1, ARHGAP18, ATP7A, NHSL1, AHCTF1, DDA1, PENK, CGRRF1

Column: ab-24-0809-Supplementary-2.pdf-8-SFR1
Genes (39): PRNP, SMARCA5, YARS2, AKAP6, RNF168, ARL5A, NAA15, PTX3, WASHC4, ADAMTS16, FGF6, ARHGEF12, EEA1, FAM204A, RAB4A, USP34, TMTC1, CHM, DST, NAP1L1, RALB, FAM184A, MYCT1, TSPAN13, ARID4B, CCPG1, DCLRE1A, NMNAT1, SLC36A4, TTC21B, TBC1D23, SF3B1, MZT1, BMPR2, RFLNB, CPE, ZC3H15, ACYP2, APOL2

Column: ab-24-0809-Supplementary-2.pdf-9-RDX
Genes (42): LINS1, KPNA3, DNAJC10, REV3L, PMS1, NSG1, ITCH, ECHDC1, PTBP3, ADAM9, SBK2, VRK2, LPAR6, TRPM7, GBP4, CCDC42, AGTPBP1, YES1, CLIC2, KBTBD8, RALGAPA1, CCZ1, TMED5, SIRPA, BCLAF1, KIF2A, XPA, ATOSA, ACSL4, RC3H2, NBN, PDZD8, CPN2, CARMIL1, ARL6, ATRX, BRD10, RSRP1, ZNF583, SEMA5B, PUM2, MITF

Column: ab-24-0809-Supplementary-2.pdf-10-TMEM150C
Genes (42): CTTNBP2NL, ZNF37A, CPSF2, NCOA7, UBE2Q2, DNTTIP2, POLK, PRPF40A, ARSI, CUL3, UBR1, FCN1, PPP4R3B, WBP4, TRIP11, CHCHD6, KCNK3, PRMT3, PRRG1, FBLN7, SERTM1, IGFBP2, ORC4, KIF21A, ACOX1, CYP4V2, CEP295, ERLEC1, ADGRG6, OTUD6B, PDCD10, MTMR2, USO1, MARCHF7, SEC63, HDGFL3, SPAST, ATG4A, CERT1, CCDC59, PRKAR2B, LRFN4

Column: ab-24-0809-Supplementary-2.pdf-11-CEP97
Genes (40): GGTA1, FGFR1OP2, SMC5, DENND6A, RPS6KC1, ZHX1, TCF4, DNAJC28, CXCR6, ATP6V0A2, CDC42BPA, AIDA, HBS1L, EMC2, PNPLA8, RNF213, APOL2, UBN2, FNBP1L, HEATR5B, TTC3, MYNN, MAPK6, RASSF8, TM9SF3, OSTM1, DHX58, HERC4, UBXN2A, BACH2, FCGR2B, ATG4C, DNAH11, GLMN, CEP95, SENP6, GULP1, NGEF, STAG2, PLOD2

Column: ab-24-0809-Supplementary-2.pdf-12-IFT74
Genes (42): ARG2, YTHDC2, LCOR, PKD2, NEMF, LIN54, PIK3CA, TATDN1, AASS, MKX, YIPF7, DDX3X, OSGIN2, SCAF11, RALGAPB, MRPS35, NOL8, CUL5, BLTP3B, UFL1, GOLM2, HSPH1, NR3C1, ELK3, CEBPZ, HAUS6, NFYB, ANGPTL5, UBR3, DNAH17, RNGTT, LTN1, GNPTAB, UFM1, STAC2, RSPRY1, TMEM225B, THOC2, TMEM123, NUFIP2, SCN2A, ZBTB43

Column: ab-24-0809-Supplementary-2.pdf-13-SMURF2
Genes (42): CSGALNACT2, PREX2, TNFSF10, PHC3, FBXO11, NOD2, CLHC1, FAM76B, PANK3, RSRC1, PIK3C2A, HBB, CREBRF, CACNA2D1, TMEM170A, LYST, TWSG1, MAN2A1, RICTOR, PAMR1, CLEC1A, CDO1, DYNC2LI1, FADS6, MTF1, ARIH1, ARHGAP28, SEMA3C, ZFP69, IGFBP1, BAZ1A, SNX2, HSPD1, TMEM106B, MARVELD2, DNAJC10, CAMTA1, PIGK, MFN1, GIPC2, SLC35A3, CCP110

Column: ab-24-0809-Supplementary-2.pdf-14-TOR1AIP2
Genes (40): SRSF11, TBC1D32, NIPBL, NKTR, MAP4K5, CPA5, SCAPER, RNASEL, PAQR9, MID1, NRIP2, N4BP2L2, GNG10, SLC45A3, TAOK3, AKAP11, SENP1, CASP8AP2, PCM1, ULBP1, LIG4, SERAC1, DMXL1, LRP6, NTS, CHGA, ETV4, GABPA, NHLRC2, RPS6KA3, ABCD3, SERTAD4, PREPL, GABPB2, BDP1, PPP1R9A, DPY19L4, FBXO33, PRPF38B, PIK3R3

Column: ab-24-0809-Supplementary-2.pdf-15-MYSM1
Genes (40): TBL1XR1, ZNF354A, ITSN2, NOSTRIN, GRPEL1, CENPC, MAPK9, ZNF484, ZFX, PAK1IP1, ESCO1, SCFD1, CRYBG3, SHOC2, RBM7, TMEM69, THAP12, FAR1, TENT2, ACAD11, AGPAT5, SMCHD1, MTDH, ADAM10, SAMD15, MLLT10, DMAC2L, ATP2C1, SENP5, TH, SAMTOR, NCKAP1, TFAM, HAUS3, PHF20L1, LRPPRC, HSPA13, OBI1, GUF1, AP4E1

Column: ab-24-0809-Supplementary-2.pdf-16-SAR1B
Genes (39): SEPSECS, DDX52, RBM26, STK17B, MTRF1, SCAMP5, AFG2A, RAB11FIP2, MTMR7, TAGAP, GCGR, PLS3, SEC62, DIS3, SH3YL1, RNF13, ZNF770, KRAS, TPRKB, HOOK3, RAD17, MIER1, TAFA5, SLC39A8, TMF1, IL33, ARMCX4, STK31, TAF1D, AKAP9, CNEP1R1, MYO1A, DENND4C, NPHP3, TMOD2, STX17, AFF4, MAN1A2, C1QTNF7

Column: ab-24-0809-Supplementary-2.pdf-17-CD163
Genes (39): ACSS3, DCUN1D1, TAX1BP1, FAM151A, PEX13, GPRASP1, BRCC3, UBA6, CDC27, DRAM1, RBBP8, SLC12A2, TTLL8, USP12, STX2, ZMYM1, ZNF507, CARNMT1, PKIB, SNX14, CCL5, ELMOD2, EXTL2, NAA25, DOCK11, STC1, ALOX5AP, STAG1, ODR4, EXOC1, TMEM130, ANO9, PON1, ARHGEF3, FRRS1, AQP4, DNAJC19, MDFIC, PKN2

Column: ab-24-0809-Supplementary-2.pdf-18-RAD9B
Genes (41): RORA, BRAF, BTAF1, PTBP2, UQCRC2, CHMP2B, CNKSR2, ZMYM4, CWC22, HLTF, NANOS1, NEDD1, SMAD5, YDJC, SLU7, PITPNC1, CEP85L, METTL18, KLF7, EXOC5, ATM, NFAT5, IREB2, KERA, CCDC91, NKG7, MX2, ATP11B, CLOCK, TRAK2, KIF3A, FAM177A1, TPPP2, OCLN, RSRC2, RTP3, DOCK11, TDRD3, SPAG17, SPATS2, TRIM66

Column: ab-24-0809-Supplementary-2.pdf-19-PCDH19
Genes (41): STRBP, PIKFYVE, ZNF148, TAOK1, SFT2D2, PATJ, ZNF24, GPCPD1, NPAT, MYH8, GPRC5A, ESF1, THUMPD1, PUS7L, PCTP, MINDY2, DOCK10, C4BPA, TRMT10A, VPS50, QSER1, PDE3B, WHAMM, STXBP3, TIA1, CDK19, CSMD2, ANGPTL8, FANCM, HECW2, PTPN12, KIF27, DKKL1, ZFYVE16, SLC25A24, LAT, SYNDIG1, CCDC66, TSPYL5, UHMK1, GPSM2

Column: ab-24-0809-Supplementary-2.pdf-20-GRIA3
Genes (41): ZNF570, FAT4, TNNT2, ZNF354B, ZNF654, SLC3A1, SNX13, LRATD2, HOXD10, MTMR9, ALOX5, MIER3, STARD4, CYP19A1, UPF3B, TMIGD3, CASP8, ADAM33, RBM27, OGFRL1, RASAL3, COL11A1, PHF6, CCDC90B, PARD3B, ABRAXAS1, SKAP2, PAX8, FERMT1, ZCCHC10, SRXN1, DDHD1, COL28A1, LPGAT1, PHLDA2, DNAH2, TTC39B, EDEM3, PHTF2, ATP5MK, APPL1

Column: ab-24-0809-Supplementary-2.pdf-21-IKZF5
Genes (41): TMEM33, ODF2L, NEMP1, CPAMD8, LRRC40, ZNF474, SETMAR, LRRC8C, TTC23L, USP53, HPDL, KRT18, SSX2IP, NBEAL1, ARMC12, ST8SIA4, PRKAA1, PKHD1L1, TIMD4, DMTF1, HAT1, ZNF639, GREM1, PCDHAC2, SERHL2, IL6ST, ZNF140, RASGRP3, KDM7A, ERO1A, GLS, ZNF606, MXD1, LRRC55, DENR, RASSF2, BBS5, FAR2, MSANTD4, EVI5, CEP290

Column: ab-24-0809-Supplementary-2.pdf-22-VSIG4
Genes (36): TPMT, MTERF1, CEP162, C1GALT1, CTH, ZNF184, GOPC, CPNE8, DNAJB14, TMTC3, SUSD2, IGF2BP2, ULBP3, HYCC1, TWIST2, GNAQ, SENP7, TLK1, IQCB1, ATP11C, FOXN2, CHAC2, DNAJC25, HOXC5, RNF125, PCGF5, VCPKMT, TERF1, PIK3R5, BCL2, C2CD3, METTL8, HACE1, BCLAF3, ZMYM6, GPATCH2

Column: ab-24-0809-Supplementary-2.pdf-23---
Genes (38): PM20D2, KLHL41, MRE11, ZNF354C, LRRK2, CYP39A1, TYW5, IFFO2, CD2, ARHGEF28, MYEF2, CAAP1, ZNF710, BTBD8, NF1, STAG1, DHFR, RYBP, POU2AF3, MTF2, CD2AP, MAPK15, BTK, MINDY3, SLC25A16, MTIF2, ZNF471, SCN7A, NAALAD2, HACD4, MCUB, BBIP1, MYMK, NCAPG, LAIR1, ELAPOR2, DDIAS, TRPS1

Column: ab-24-0809-Supplementary-2.pdf-24-FZD6
Genes (36): ZBED11, TEX30, FMO5, CRYBG2, GPR19, FAP, FKBP6, B4GALT6, WDR76, ETNK1, PNPT1, OBI1, MGAT4A, PRUNE2, GPR18, PODXL2, CPLANE1, CTDSPL2, TENT4B, INO80D, BICD1, CEBPZOS, ADAM8, MYO1G, SUSD1, HIC2, DBF4, ASF1B, SKIL, EXD1, NAPEPLD, ZRANB3, UPK1B, SPOPL, GUCY2D, GINS4

Column: ab-24-0809-Supplementary-2.pdf-25-CHAC1
Genes (38): HS3ST3B1, TBC1D19, LIN9, B3GALT9, AHR, ZNF160, GLS, LPXN, FER, NAT1, RGS1, U2SURP, STEAP2, SUV39H2, IL18R1, STEAP1, SNX16, ZNF26, EML5, JMY, WDR86, ZNF558, CADPS2, ADGRL3, PARP3, MUSK, ADIPOQ, ZBTB41, DEF6, RADX, NKAP, NSUN3, HYKK, FAM91A1, PIBF1, FANCL, ZNHIT6, EIF2AK2

Column: ab-24-0809-Supplementary-2.pdf-26-ARMC2
Genes (27): PCGF6, VWCE, GCFC2, LRRC66, AGO3, ZNF146, SMPDL3B, NDNF, ZNF569, DNAH12, GNPDA2, ADRA1B, NT5C1A, F10, AGMO, ASIC2, ZFP1, MANEA, ZNF112, RUFY2, REEP3, POU2F1, SNX20, FAM199X, ZDHHC21, ATP6V1E2, CDCA4

Column: ab-24-0809-Supplementary-2.pdf-27-GPR_35
Genes (32): ZC3H12D, NR5A2, CCDC71L, XPR1, PTPRO, SEMA3A, CDK5R1, THAP5, CNTLN, ZNF367, SGO2, TMEM40, SETDB2, COX18, NRGN, BPI, MXI1, TMEFF1, PRG4, ZNF548, ARFGEF3, EEIG2, XRCC4, MPPED2, ACAD10, CRPPA, CILP2, B4GALNT3, TMEM200C, GPATCH11, NCF1, EFCAB7

Column: ab-24-0809-Supplementary-2.pdf-28-NFE2L3
Genes (36): NUSAP1, OXTR, ARL5B, THEMIS2, AMHR2, RP2, SLF1, KANSL1L, CCDC186, FBXO45, DNAAF19, HELQ, ECT2, FAM241A, TAF1A, GSTA2, CLEC4G, GIMAP4, SLC39A6, DSCC1, ZCCHC12, INSL3, SHISA3, RAB17, CCDC18, NXT2, SLC6A16, SLC28A1, BAZ2B, GIMAP5, OMD, MS4A8, TAF1B, GBP3, TEC, DIAPH2

Column: ab-24-0809-Supplementary-2.pdf-29-SIGLEC14
Genes (7): CATSPERG, TMEM26, SYDE2, TMEM87B, FJX1, IPMK, DUSP5
